Paper: PMC11497678 (part 4 of 4)
Source: Rummagene, which extracts columns of genes from supplementary tables. Genes are given as human symbols even where the study used another organism, and not in the table's order.

Column: ALZ-20-6205-s001.xlsx-Sup_Table_6D-Names
Genes (1227): GPR37 ARMH4 PTGDS CHRD PNOC TAFA2 FBLN2 KIAA0319L MAN2B2 SEMA3F NOTCH2 SHISA6 LAMA4 CDH2 DLST GSS CTSD GSN EPHA4 CBLN2 PPIAL4E FBLN5 SSC5D CLASRP KIAA1549L CYCS EIF4G3 SLITRK5 ADAMTS4 UQCC4 LUM GNS EFNA1 PCOLCE FGL2 LCP1 CORO1A UNC5C KIT AKR1A1 C1QC AJAP1 FCGR2A MMP2 CSPG5 CTSL TRIM3 PLOD3 SH3BGRL3 F9 SF3A1 CPM CHST10 CFD MGAT3 USH2A TWSG1 B4GALT1 TMPRSS13 GOT1 FSTL4 KIAA0319 APOD S100B ICAM1 CD248 DNASE2 IGFALS RAD23B LAIR1 MT1B CTSB SCN4B PDGFB ABHD14A SQSTM1 ANXA5 COL3A1 ITGA7 SLC39A12 ADAM23 HPX CA1 ADGRB1 FAH SEMA3A GAA SLC12A5 PCDHGC5 SMPDL3A CACNA2D3 SEMA3G TIE1 LBP EXT1 NRXN2 NEDD8 BCAN F12 HLA-DRA SERPINB1 PLGLB1 DKK3 CLSTN1 ADAM11 SCG2 APOC1 CNTN6 SEMA6C HEG1 NEO1 B4GAT1 FAM234B HYI GLRX MOG HJV CD5L DTD1 CD55 NELL1 MEGF9 EPDR1 TPI1 CLIC1 VAPA CALR MT1E SEZ6L2 METRN NPTN ORM1 EXTL2 CD44 PILRA NXPH4 MDH2 SORCS1 GC ING2 APOA1 SNED1 AMY2A HPR CTSF COL6A1 PCDH8 SCG5 CRB2 CRP PLOD1 LRP1B ADIRF FKBP2 IGSF1 PRRT2 GFRA3 CSF1R UACA PGAM1 KRT26 A2M IFNAR1 MAN1B1 FAIM2 NSG1 NUTF2 SIGLEC5 SORCS3 TFPI GPI CAPG C1QTNF4 VMO1 APOM CADM1 C1QB CD200 HABP2 ITGBL1 RBP4 GM2A CPD SPON2 ADAMTS2 SORL1 HP RTN1 CNDP1 CCK CPB2 ITM2C VCL KRT16 PAPLN SELENOM GPLD1 APOA4 ABCB9 CFP CENPF LAMP1 GRN EGFR PDGFRB SFRP4 SCG3 COL21A1 VSTM2B MAN1C1 RAB1A HRG INPP5D PGLS QPCT PLAUR SCN3B METTL18 NIF3L1 GAS6 BCHE PDGFD IGFBP4 APCS PLEKHB1 FGB RPS27A TMSB4Y NRCAM PTPRJ CYTL1 TMSB10 CD81 APMAP NLGN1 C7 SERPINE2 CTSA IMPA1 TAGLN3 NUCB2 APOC2 FAM174A NRP1 ADAMTS8 CTSC CDH1 XPNPEP1 SEMA6B ASPH QSOX2 SHISA5 NAGLU PRCP BCAM RGMA TMEM132C IGSF8 TGM4 HTRA1 GDF11 NRP2 GOLIM4 TMEM132D PCDHGC3 RNASE4 WFIKKN2 TAC1 JCHAIN IGFBP7 C8B UBQLN2 PCSK1N CLEC11A PODXL2 SLPI TTR FLNA GPC4 SPINT2 TPD52 PFN1 GALNT7 POFUT4 C1QTNF1 AQP4 APOB CDH22 GANAB CUTA WSCD1 AP2A2 MYDGF AZGP1 CFHR3 ICAM2 VGF NUCB1 VASN CBR3 MAPT FUCA1 FMOD PLXNA2 CLSTN3 YWHAE RGMB HSPA5 C5 PIANP TYRO3 TMEM25 THY1 HAPLN2 KRT10 A4GALT CAMK2D MAN1A2 B3GNT9 HSPA2 SAA1 SMPD1 RAB1B CHI3L2 FCGR3A SLC38A10 VCAN C9 PARK7 EFEMP2 IL1RAP ENDOD1 CHST12 CFHR1 ACE SYT1 CDH18 LYNX1 CXCL16 HYOU1 P4HB APOC3 CPB1 PEBP4 DOCK10 A1BG DGCR2 F10 C4A LYZ HSPE1 PIK3IP1 GALNT10 PGM1 CCL14 PPIB VSIG4 MST1 C1QTNF3 HAPLN4 ITM2B ADAM22 ABI3BP FGFR3 DNER THBS2 SELENOP KRT2 SOD1 RBP3 TIMP4 CEL LAMB1 CFHR2 WDR11 ANG CDH15 HDHD2 PREP CDH11 C1R EPHB6 C1QL3 B4GALNT1 MIA LMAN1 MGAT1 SELENBP1 NAXE MRC2 SIGLEC14 RNASE2 NPTX2 SHISA8 SEMA7A CPXM2 ST8SIA5 CD320 EFCAB14 PPP5C NCAN CA11 PSAP ATOX1 BPNT2 POMGNT1 AFM XAB2 KCTD12 NTRK2 ATF6B FN1 EFNB1 CHAD INHBB EMILIN2 IDS EXT2 SELENOF CALB2 SIRPG CDH7 MMP11 MGP ERBB4 SPP1 GMFG LOC102724971 APOF CSPG4 FABP5 GFRA2 ADAMTS1 ECM2 NPTXR ITIH5 APP PRSS1 ANGPTL2 DNAJC3 SLITRK4 PRKAR1A C3 MT3 MFGE8 RNASET2 CADM3 PLTP GALNT1 HPRT1 SERPINA6 LRRN1 PTPRZ1 BGN FGG DBH NRN1 ADA2 FBLN7 SLIT1 PTN CD14 PTPRN2 TNFRSF21 GPX3 MATN2 SPINK6 CHRDL1 DDAH2 MARCKS SPOCK1 C1QA EPHB2 IGF2 CPN1 LRP11 SAA4 MB PTPRF PRRT3 SHISA4 TEX15 PRDX2 PGLYRP2 SKP1 GSR TBCA ABCA2 SERPINA5 MEGF8 PON1 PLXNA1 ECM1 NGFR CBLN3 CPN2 CD99L2 LAMC1 NXPH1 LRRC4B WFDC2 HSPB1 KRT1 PTPRG IL18BP B3GALNT1 ROBO4 NRGN TAC3 CRISPLD1 NPDC1 HEPACAM COLEC12 CNTNAP2 CACNA2D2 PGK1 SEMA4D CST6 ALCAM LRP8 IGFBP5 FAM20C CHST15 MFAP4 APOH PRDX6 S100A1 ITIH2 VSTM2A PDIA4 PRDX1 ITIH3 PCDH7 STX12 HS6ST1 RTN4RL2 SLC5A5 MASP1 S1PR1 CNTFR GALNT17 IGLL5 IGFBP3 TPM1 NTRK3 FGA RCN2 SIL1 ATP1B1 NTNG1 MANSC1 CNTN3 TAFA5 ANXA2 FAT2 ZP2 FAM171A1 GRIA2 LGALS1 TFRC CA4 ENPP2 PCDH10 LDHB MDGA2 KLKB1 PDGFA TKT CDH20 NENF FOLR1 C1orf56 TGFBR3 ACTG1 LGALS3 CHGA ITIH1 MFRP KRT12 PCDH9 ENO2 KRT222 C4BPA KRT14 ANGPTL7 ICOSLG NPY MRC1 FSTL5 MYOC PLXNB2 PPT1 NBL1 MERTK NFASC TGFBR2 OLFML3 LGI1 COL12A1 MDK CSTB PTPRN GALNT18 BASP1 HBD SELPLG GNPTG FGFR2 TPP1 ISLR YWHAH MGAT2 PCDH17 DAG1 CTHRC1 MAN1A1 SYT7 CBLN4 MMP14 FGFR1 ENO1 PPIA VAT1L TALDO1 DPP7 HSPG2 RMDN3 PDYN GPR37L1 PRSS2 SCUBE1 YWHAQ PVALB ADGRB3 ERAP1 ENPP6 PCSK6 GNAS MGAT5 PSAT1 ADAM9 DDR1 IFNAR2 ALDOA AGRN VIM S100A7 PRG4 ST8SIA3 ITIH4 LIPA PPIC GDI1 RAB35 TIMP1 CRTAC1 TIMP2 GPR158 FUCA2 SEMA6A SMPDL3B PDIA6 MSTN CDH13 CDH8 CLN5 BLMH CSF1 ECRG4 SDF4 B2M HEXB SERPINF2 LCN2 LSAMP JAM3 PRSS23 CALM1 LAMA2 HSP90B1 LRIG2 DNAH5 ACTA2 ST6GAL2 ROBO2 FABP3 MANEAL COL6A3 NPC2 GAPDH CLSTN2 FCGBP GLOD4 PLGLB2 FITM1 OMD GRIA4 CA2 YWHAZ IL1RAPL1 CDH6 HEXA CADM4 SEMA3B PLS1 VCAM1 ARSA CNR1 EFNB3 C1QTNF5 SEZ6 CCDC126 WDR1 STC2 CDH9 BLVRB SULF2 UBB GASK1B CST3 EFNB2 HGFAC COL6A2 CANX ANPEP IGF2R FURIN PCDH1 DSC2 QDPR DBI PCDHAC2 PRELP STMN1 SGCE CLEC3B SPRING1 CHL1 FBN1 CTSH MXRA8 LCAT PKM BST1 EMILIN1 IGLL1 NPEPPS ACTB SERPINA7 GPNMB SCRG1 MDH1 DDAH1 FRZB CHI3L1 PI16 DPP10 LAMB2 EPHA10 SOD2 ACTC1 PTPRT NLGN2 LDHC FETUB RNASE6 SOD3 SORCS2 C4B GSTO1 ADGRL3 POSTN LTBP1 FSCN1 VWC2 CRYM AHSG CPQ CTSS MLEC CNTN1 NELL2 SPARCL1 SRPX SPINT1 PAM ZNF648 MPZ EDN3 MIA3 ADAM15 FAM20B RELN EMILIN3 TREM2 CPVL LDHAL6A SEMA4B SEZ6L SERPING1 UBA52 F11 PAMR1 SPOCK3 ST3GAL6 CKB TNR COL1A1 COL28A1 SLC6A1 ST6GALNAC1 FTH1 POTEE CGREF1 STK31 TMEM132E HBA1 CRELD1 PDIA3 PON3 HS6ST3 PENK GALNT6 YWHAG ENPP5 TXN TK2 SNCG SEMA6D CELSR2 F13B NTM PLD5 MAN2A2 BTD KDM2A RTN4R GGCT C16orf89 MDGA1 HAVCR2 TPBG CPAMD8 KLK11 CTSK KRT18 SCGB1A1 RCN1 MMRN2 GOLM2 LAMC3 GLG1 CFL1 CARTPT PTPRS HBB RIDA ADGRB2 CACNA2D1 TNC IGFBP2 HYAL1 SHBG C11orf87 KRT9 S100A6 LMAN2 CD93 NPPC LINGO1 GAP43 PRRG1 ISLR2 TXNDC17 APLP1 PRAP1 CNTN2 SERPINA3 PEPD LY6H FRRS1L CADM2 PVR TCN2 GABARAPL2 DSC3 CHIT1 MXRA7 PRKCSH TPM2 COL14A1 BDNF COL18A1 FOLR2 GLDN NDST1 TAGLN SUN3 XXYLT1 NEGR1 VWA1 CNTNAP4 COMP EFEMP1 NDRG2 ATP6AP1 CACHD1 SORT1 PLD4 C8G TMSB4X NICOL1 CDH5 F13A1 DCN PPIAL4D KITLG RARRES2 C1RL PITHD1 OLFML2A PPIAL4A NRXN3 GALNT13 OAF GOT2 NAGA APOA2 ESAM PTPRD PGRMC1 CFH AMY2B FAM3C LSR PLG TMEM59L FSTL3 WBP2 SERPINA4 CTBS CRABP1 RNF13 DDB1 DRAXIN EPHA5 ELN CANT1 VTN SERPINI1 IGSF21 SLC3A2 PLXNB1 UNC5B IL6ST SERPINA10 OLFM2 PLD3 SBSN CPE GALNT16 BSG C1S EXOC3L4 TGFBI SERPINF1 CTSO TXNDC5 SPINK1 PEBP1 CAMK2A LTF METRNL GBA1 RTN4RL1 SRGN PALM CDH10 ALB NEFL GGH MIF HSPA1A CRISP3 MAN2B1 ADCYAP1 ESD PGRMC2 PHLDB3 NCAM1 MCAM RNASE1 CBR1 PCYOX1 SPOCK2 C4BPB CHID1 JAM2 UBQLN1 PROCR GOLM1 THBS1 POTEF PRNP SIRPA ACAN S100A4 GALNT2 THBS4 CSF2RA IGLON5 LYVE1 NPTX1 ACTG2 CXADR QSOX1 CETP DPP6 WFDC1 PCSK2 APOL1 ASAH1 PCMT1 UBE2V1 EPHA7 NCMAP SERPINB6 TUBA1C ADAM10 COTL1 CFI AP2B1 CD99 AEBP1 KRT6B LTBP2 NID2 FRMPD1 PCSK1 TMEM132B LRIG1 EFNA3 LRP1 OXT GPC1 PRDX4 CCN2 COL4A2 MEGF10 HSPA13 SIRPB1 MT1F STAB1 CTSZ NOTCH3 SERPINC1 F5 PLBD2 MAN2A1 KLK6 NSF SERPIND1 ULBP2 COL15A1 GMFB RTBDN ANXA1 COCH TNFRSF12A DCC LRRTM2 PTPRR C2 TF SH3BGRL NLGN3 SPARC LFNG LDHA CLU PGK2 UCHL1 ACACA LOC102723407 AMBP YIPF3 GDA TNXB NQO2 TMEM132A ORM2 SLITRK1 CLIC4 ALDOC DMXL2 CLUL1 VWF CDH4 CALB1 MMP17 ART3 FAP CHST3 MSLN FBLN1 MAG COL1A2 PPIAL4C SST C6 HBZ ROBO1 TGOLN2 ERP44 POTEI PZP HSPA8 NDRG4 TUBA1B KNG1 AXL PBXIP1 NCSTN IGFBP6 LAMA5 MINPP1 HK1 GLO1 UGT8 C8A CFB TRHDE PIGR BMP1 RECK DIPK2B ALDH1A1 TUBA1A NID1 L1CAM STMN3 GAPDHS KRT5 GALNT15 LILRA2 B3GNT2 AGA SPON1 PTPRK OMG SLC34A3 CNTN4 CXCL12 SEMA3C APOE SMOC1 UBE2L3 PLXDC1 F2 NCAM2 CP MELTF GDI2 ACHE LRRC4 LTBP4 OGN ICAM5 VNN1 DIPK1C CD59 CHGB CBLN1 LGALS3BP ACTBL2 CD163 GINM1 PROS1 CYRIB PLXDC2 OLFM1 FCGR2C GSTP1 CTSV DPP3 DSG2 LAMP2 CAMK2B YWHAB FSTL1 SELL CCER2 NRXN1 COL5A1 OPCML LRG1 PROC ACTA1 APLP2 CD109 ADGRL1 DLD GALNS SERPINA1 ATRN PROZ SIAE OPTN XYLT1 MANBA PLA2G15 SLC39A10 CAT UBC PPIAL4G SUSD5 MSN ATP6AP2 DCD ACYP2 CEMIP PCP4 CNTNAP5 LGMN PLXNB3 NECTIN1 AGT

Column: ALZ-20-6205-s001.xlsx-Sup_Table_6E-Names
Genes (1306): DNER SHISA8 CHST10 EPHA10 KDM2A CDH5 STMN4 MSN HBA1 ASPH SCN4B C3 APLP1 MPZ NLGN2 C11orf87 CA1 DPP10 ADAM22 MAN1A2 SEMA3G S100A4 TPM1 CLMP IGFBP3 CACNA2D3 AP2A2 B3GALNT1 VWA1 KCTD12 FCN3 SPINK6 ANGPTL2 GRN MSLN CD55 C1QTNF5 ERP44 B3GNT2 CSTB PLGLB1 SKP1 CHMP4A CHAD MLEC SERPINA5 USH2A ECM1 NTRK3 HEG1 KRT18 KRT2 SHBG S100A6 NRXN2 HS6ST3 ZNF648 PLXNA2 AGRN PLOD1 GLRX UQCC4 SELENOM CDH6 TAC1 CD99 PPIAL4C ARSA EPHB2 APMAP AHSG LTA4H EPHB6 FRZB CTSA TMEM132C F5 OLFML2A CLEC3B PPIAL4E SCN2B CADM4 HGFAC ADAMTS8 GFRA2 PTPRG EPDR1 SERPINE2 NBL1 COL1A2 RGMA ADAM10 IL1RAP COCH WFIKKN2 ACHE THY1 METRNL HEPACAM HS6ST1 B3GNT9 AGA PDYN ITIH5 ATF6B KRT27 SPINT2 PCSK1 SLIT1 RAB1A CHI3L1 CKB MT3 NTRK2 LTF ROBO2 PIANP CHID1 KNG1 SQSTM1 FGA SMPDL3A MARCKS COL3A1 FAM3C ABI3BP PLXNB1 NEGR1 TMED4 VWF PRKCSH FBLN5 CSF2RA BST1 MANSC1 SPRING1 NPC2 TIE1 PHLDB3 SAA1 NEDD8 YWHAQ CAMK2A TMEM132D GASK1B TK2 GFRA3 MFRP HDHD2 STC2 ADGRB1 CALB2 GNAS SELENBP1 GZMH EFEMP1 SMOC1 CTSK PCDH17 NLGN1 SERPINA10 TKT MMP14 RTN4R NOTCH3 VSIG4 VAPA ACYP1 LTBP2 NDST1 QDPR LAMP2 CTSV PREP YIPF3 RNASE4 S100A1 TMSB10 CHST12 DEFA3 IGSF8 PALM SORL1 APP UNC5D GAPDHS APOB APOC1 MT1G JCHAIN FUCA1 APOA1 FITM1 DLST ENDOD1 ACTA2 HP C1QTNF4 FSCN1 CBLN4 B2M GSTO1 MANEAL UNC5B HSPB1 SH3BGRL EDN3 SERPINC1 EPHA7 TNFRSF1A BGLAP LMAN2 GPR37L1 GDA GM2A ATOX1 LAIR1 ESAM SEMA3F SPOCK1 PRDX6 TXN C4BPA TWSG1 CPN2 HBD RTN1 FAM171A1 MST1 C1orf56 MAPT PDGFA NCAN PROCR OMD HK1 WDR1 HABP2 BMP6 CPVL SRPX AMBP DKK3 PPIAL4G HAVCR2 SELPLG CTSO SYT7 PGK1 CD59 SCG5 CRABP1 ST6GAL2 AQP4 DPP7 SPARC ITIH3 DBI KLK11 ANPEP CHIT1 NQO2 SHISA6 NPTN SCUBE2 HYAL1 IFI30 ADAM11 LCAT TGFBI CST3 PCDHAC2 KRT24 LDHB APOE LDHC CPAMD8 CDH22 POTEI BTD UBE2L3 ANXA5 PCSK2 COL4A2 B3GAT3 RNF13 MGAT5 LAMA4 CTSD LAMB2 CDH7 PTPRK A2M CA2 OPTN VGF NXPH1 PROS1 B4GALNT1 NELL1 CARTPT KRT12 DIPK2B ATP6AP2 GALNT18 UBC PCDH10 EFNB2 IGSF1 DPP6 QSOX1 RTBDN BMP1 KRT6B GMFG ADGRB2 NRXN3 LMAN1 LTBP4 YWHAZ ADAMTS4 SELENOF DOCK10 MAN2A1 SPINT1 CFP EXT1 NCAM1 HRG WDR11 BPNT2 JAG1 NAXE OXT BLVRB ORM2 CNTNAP2 BCAN NTNG1 TAGLN CLSTN3 DNAJC3 GRIA2 SHH CHST8 NUTF2 CRB2 SCG2 BCHE RECK PSAT1 FKBP2 IGLON5 VASN SERPINA1 CPXM2 LSR SPOCK2 POTEF C7 C16orf89 GBA1 MT1X C1QTNF1 SELL PEBP4 CCDC126 EXT2 F9 IGFBP2 LOC102723407 AKR1A1 GSS GOLM2 HSPA13 NEO1 CLIC4 SERPINA3 SEMA3B PODXL2 PLTP CLIC1 HLA-G PTPRN2 KRT26 PGLS SEMA6C NEU1 CD99L2 NSG1 LFNG PTPRM DCD GALNT15 PAMR1 KRT1 VAMP2 ADIRF PLXNA1 TAFA2 NENF MDK MXRA8 SLC39A10 APOH RBP4 DMXL2 SEMA6B BDNF ADAM23 SERPINF2 CNTNAP4 GOLM1 FMOD PRAP1 RGMB FCGR2C C9 TPM2 QPCT FN1 SYT4 MT2A ING2 NRP1 LGALS1 SAA2 CCL14 PGAM4 NXPH4 OR2AG1 PLOD3 AMY2B B4GAT1 MELTF EIF4G3 CA4 ALDOB PRRT3 CORO1A SHISA4 SLC12A5 PLD4 SELENOP EPHA4 ICAM1 TMPRSS13 ACTG2 ATP1B2 ART3 HSPA1A CTSB LGALS3 CEL DTD1 GANAB HYI CHST3 DSP C5 HBZ CPD C1QC CFB SUSD5 ROBO1 DCN ATP1B1 CSF1R IGFBP5 GGH GPC1 PRKAR1A PRCP CD44 FLNA FSTL4 RTN4RL1 PCSK1N SIRPG CFD CALY RNASE2 SPON2 GDI1 CHRDL1 PDGFB UBB NSF TMSB4Y NAGLU CTSZ CDH13 CFHR1 CDH20 NICOL1 CPE CALB1 NIF3L1 DDAH1 APOM GDF11 PPIA ADAMTSL2 NGFR CD163 SEMA4D C8B LDHA ACTB TUBA1C LRG1 GALNT6 EXOC3L4 C2 ENPP5 ICAM2 LY6H SRGN IL18BP CDH3 NPPC UBQLN1 ITIH4 HPRT1 EFNB1 IGLL5 TNFRSF21 TMED7 CNTN4 CNTFR GAP43 PTPRJ C4A CCK DCC MSTN CD200 MAN1C1 YWHAB SEZ6L2 SST MDGA2 ACAN PKM IDS PTPRR KRT5 PDGFRB RAD23B ENPP6 SOD1 ITM2B APLP2 ADAMTS2 CNDP1 SERPINF1 ELN CCER2 NCMAP ASAH1 TGFBR3 DES COMP TTR CLUH KIT CBR1 PDIA6 SLC34A3 VAMP3 CLU ENO2 CALR FSTL1 HPR PAM CBLN3 DLK2 HAPLN4 LRP1 NRXN1 NTM PLS1 LRP8 PSAP CALM1 KLK7 NPTX1 FGFR3 SEZ6L ASTN1 WSCD1 PCOLCE MFGE8 PAPLN LGALS3BP CDKL1 FUCA2 FBLN7 MB AZGP1 KRT28 IFNAR1 C4B LRRC4 ST8SIA3 CRELD1 PCSK6 NRCAM CFL1 CLSTN1 ADAM9 PLXDC2 KRT9 ACYP2 FABP3 S1PR1 XXYLT1 COL6A1 SF3A1 PLXNB2 GSN CADM2 LGMN AP2B1 METRN TNC ATP1A2 QSOX2 SUN3 FABP5 PPIB ISLR2 F13B RELN FAH AFM VSTM2A ANXA2 PON1 CD9 JAM3 DNAAF1 FRRS1L TIMP2 TPI1 F2 MT1B CSF1 STK31 MT1A FRMPD1 LAMB1 COL21A1 ACE LYZ IL6ST OLFML3 GSTP1 PGRMC2 LOC102724971 NDRG4 SLPI IGFALS MAN2A2 COL28A1 KIAA0319 HBB PPT1 PILRA NPM1 EFNA1 SIRPB1 FAP FOLR3 RMDN3 FOLR2 COL5A1 NID2 PRSS1 CHI3L2 NLGN4Y SCRG1 MFAP4 PTPRZ1 SULF2 YWHAH PLXNB3 COTL1 OAF SCN3B SLC3A2 CFHR2 CBLN2 RTN4RL2 OPCML TNNC2 CYRIB ADGRB3 SPINK1 VTN CHGA IGLL1 DDB1 PDGFD CDH2 GGCT TPP1 JAM2 HSPA5 TUBA1A TATDN1 MIA GNPTG KIAA0319L GPR37 MCAM EFNA3 AGT PZP MRC2 RAB35 STMN1 XYLT1 COL6A2 GC UCHL1 AEBP1 HYOU1 PROZ POMGNT1 GMFB SBSN PTPRN FGFR2 NRP2 CDH18 POTEE SLC38A10 MT1E VCAM1 APOF NFASC ITGA7 HFE AXL CRISPLD1 HTRA1 VCAN GSR DSC2 MMP2 KLK6 LRRC4B TALDO1 TMEM132A PDIA4 ORM1 POFUT4 SNED1 SNCA C8A TTLL6 C1S FSTL5 NUCB2 PLAUR CFH LAMA2 THBS2 FTH1 SCUBE1 PTPRS SLITRK4 FGG CBR3 FCGR3A ADCYAP1 FBLN1 LGI1 TPD52 IGF2 LPL LUM PIK3IP1 MINPP1 SFRP4 KRT222 CLASRP ST8SIA5 AMY2A GOLIM4 UBA52 SLC39A12 KITLG MAN1A1 TMEM132E LRRTM2 CP MAN2B1 MMRN2 PLBD2 BCAM GAA SLITRK3 LAMC3 GPR158 GALNT2 LAMA5 TNXB C6 HSPE1 SH3BGRL3 CTSF SERPINB6 SOD3 TMEFF1 SMPDL3B SYT1 SEMA6A APOD CD81 ICAM5 CHST15 COL14A1 ULBP2 SIGLEC5 ENPP4 CAPG CADM3 SEMA4B NAGA FAM234B EFCAB14 SPON1 ISLR C1QTNF3 ANG PRDX2 CTSH PLG C1RL GOT2 GRIA4 F12 GALNS CSPG5 RAB1B C1R PI16 B4GALT1 MANBA SHISA5 ENTPD6 LBP GAPDH CYCS UGT8 FURIN GNS CHL1 NUCB1 FGB STAB1 ACACA GOT1 VWC2 OR2AG2 PLXDC1 ENO1 COL15A1 RPS27A KLKB1 NPDC1 HSPA2 SEMA3C PLGLB2 GALNT16 PRDX1 SAA4 TREM2 XPNPEP1 FCGR3B GALNT17 FKBP1A PDIA3 HLA-DRA PCDH7 CRTAC1 MAN1B1 CCN2 SERPINB1 CAMK2D PRRG1 LINGO1 CRISP3 IGSF21 NID1 CNTN3 CTHRC1 ACTG1 LCP1 HSPA8 WFIKKN1 LAMC1 TMEM132B RNASET2 IGF2R TUBA1B ALDOC MGP CAMK2B HPX FGL2 IGFBP7 IL1RAPL1 BLMH PEBP1 CXCL16 C1QB DRAXIN PTN NEFL MASP1 TMCC1 MMP17 THBS1 DAG1 GPC4 UBQLN4 PCYOX1 MEGF10 FAT2 CACNA2D1 CAT B4GALT5 OGN ACTC1 SORCS3 RCN1 CDH1 EGFR EFNB3 GNRH1 VSTM2B MATN2 PRNP TGM4 HEXA CTSS CNTN2 CFHR3 VIM GAS6 PVR GALNT7 GPI CHGB LRP11 ITIH1 HEXB MEGF9 FGFR1 METTL18 CETP UBQLN2 ABCB9 SERPINI1 PCDHGC5 PCDH1 FSTL3 NRN1 NCSTN FCGBP PGAM1 TF PITHD1 SERPING1 P4HB LILRA2 APOL1 MAG HJV LAIR2 CPB2 NRGN CTBS RIDA SSC5D GALNT13 ALCAM CDH4 ACP2 SLITRK1 MYDGF EMILIN1 ADGRL3 PTPRD SGCE CGREF1 TNFRSF12A BGN LDHAL6A PPIAL4D L1CAM ERAP1 APOA2 SOD2 YWHAE SORCS1 APOC2 CA10 TCN2 DLD F11 ZP2 ANGPTL7 TYRO3 CPB1 LIPA TAC3 F13A1 A1BG S100A7 LRTM2 CSPG4 TMSB4X TPBG CD248 CTSL CLUL1 PCDHGC3 HAPLN2 KRT16 MIF STMN2 COL4A1 GLOD4 TRIM3 A4GALT CNTN6 NDRG2 SERPINA7 FAM20C CFI SIRPA ESD HSPG2 NPY PON3 NELL2 ITGBL1 TEX15 RNASE1 COL1A1 CLN5 CPQ VAT1L CD14 CD5L GPX3 CUTA MERTK AMY1A SNCG CNTNAP5 SPOCK3 SPARCL1 EMILIN3 UNC5C MDH1 FETUB SCG3 SEZ6 SDF4 PBXIP1 ICOSLG CACNA2D2 DSG2 ABHD14A WSCD2 PCMT1 ADAM15 PLA2G15 INPP5D ALDOA HSP90B1 PARK7 SEMA6D PTPRT PRSS2 MMP11 SEMA7A FAM174A PNOC TGOLN2 PENK EFEMP2 PEPD CXCL12 MDGA1 UACA SIGLEC14 NPTXR SCGB1A1 TRHDE XAB2 SERPINA6 FBN1 TMEM59L CELSR2 SORCS2 EMILIN2 VMO1 PIGR CDH9 DEFA1 GDI2 VAMP1 LYNX1 SERPINA4 APOA4 TAGLN3 PPIAL4A APCS POSTN TIMP1 SMPD1 PRELP RBP3 GLG1 CTSC PTGDS GLDN PGK2 APOC3 PLEKHB1 LRP1B MIA3 PGLYRP2 ROBO4 NPTX2 TXNDC5 MGAT1 GLO1 S100B SEMA3A MDH2 C1QA SEMA4C ADM IGFBP4 ARSG CST6 LTBP1 PPBP BASP1 NOTCH2 CEMIP MT1H CXADR EPHA5 LAMP1 COL12A1 DBH ST6GALNAC1 SLITRK5 PRDX4 LRRN1 SIL1 CANX IMPA1 MT1F KRT10 ABCA2 WBP2 TFRC PRSS23 CADM1 CLEC11A OLFM2 GALNT10 MXRA7 MGAT2 VCL COL18A1 PPIC CNR1 UBE2V1 DSC3 GPLD1 TAFA5 ARMH4 CLSTN2 DGCR2 OMG MOG DIPK1C ALB LSAMP CDH10 CDH8 FBLN2 OLFM1 ITIH2 BSG FAIM2 WFDC1 MAN2B2 GALNT1 ACTBL2 EXTL2 TFPI NPEPPS GRB2 CDH11 KRT14 DNASE2 ENPP2 MGAT3 VAPB COLEC12 CRYM SPP1 CBLN1 THBS4 NECTIN1 F10 PCDH9 CYTL1 DMKN YWHAG SLC6A1 MYOC PLD5 CPN1 PLD3 WFDC2 ADAMTS1 LYVE1 NLGN4X GPNMB ERBB4 MRC1 SERPIND1 HSPA9 C8G HS6ST2 ATP6AP1 C4BPB IFNAR2 MEGF8 RCN2 CACHD1 STX12 RNASE6 KIAA1549L AJAP1 ACTA1 GABARAPL2 DPT LCN2 COL6A3 FOLR1 CNTN1 SLC5A5 TIMP4 PPP5C PTPRF CENPF VNN1 ADA2 TMEM25 PCDH8 SORT1 TNR PFN1 CD93 PRG4 CDH15 ITM2C IGFBP6 PVALB CHRD NCAM2 CD109 ADGRL1 CPM TBCA FCGR2A PRRT2 MDN1 ALDH1A1 SIAE ECRG4 CANT1 CA11 ECM2 ATRN PROC DDR1 GINM1 PGM1 RARRES2 PGRMC1

Column: ALZ-20-6205-s001.xlsx-Sup_Table_6F-Names
Genes (1248): DTD1 MT1B TGFBI CALB2 PPIC CA2 CKB LAMA5 AGT GABARAPL2 CLSTN3 SLITRK5 NTRK2 TGFBR3 NENF TPP1 PDIA3 YWHAZ PTPRD CNDP1 SMPDL3B GALNT2 VSTM2A NPEPPS NPY SORCS2 MDH2 SORT1 STX12 RCN1 ADAMTS8 MEGF10 PLXNA1 DPP10 RAB1A NTNG1 RTN4R APOD PTPRR LTF ICOSLG KIAA1549L SEMA3C PGAM1 VCL CD59 TUBA1A GNAS APP APMAP L1CAM CHI3L2 CPN2 FGFR1 AJAP1 BTD CDH1 ENPP4 SERPINI1 RNASE4 GGCT CTSV CHST8 IGSF21 NPTN PDYN S100A6 MYOC CAMK2A BPNT2 NDST1 OPTN CTSB PGLYRP2 ACE IGSF8 DSG2 MSTN VWA1 ANXA1 IGFBP3 NRXN2 HYAL1 IDS PNOC XYLT1 FCGR2A PRAP1 DPT CTSD AMBP NRXN3 ST6GALNAC1 PCMT1 SIGLEC14 ORM1 MMP14 PDIA4 KRT26 ENO2 SELENOF ANXA2 TRIM3 BDNF ENTPD6 CDH18 QSOX1 LAMP2 AHSG LRP1B DIPK2B PLOD1 PEBP4 LRTM2 ALDOA HSPA1A SPARC LRRC4B ACTA2 CRHBP SELPLG BGN ACTB HFE FUCA1 UGT8 GPNMB HK1 SEMA6A CD55 NOTCH2 CPB1 UQCC4 APCS DNER PTPRZ1 PLD3 CPVL CTSK F12 HP MMP11 HAPLN2 TPBG C1QTNF1 LRP11 NRN1 PRDX4 SEZ6L2 LINGO1 MGAT3 PTPRT CLU PTN ENG ACYP1 KCTD12 ABCA2 RELN CDH2 TMEM132B C1QC TAFA5 S100A7 CHL1 CDH7 TREM2 LSAMP ALB SERPINA1 FMOD CPE CACHD1 KLK11 GDI1 HEXB CRELD1 FAM171A1 MGP SPOCK1 MMP17 TUBA1C GMFB CSF1R PDGFA MLEC PPT1 ESAM ABHD14A POTEI LAMB2 C8A FBLN5 SERPINA5 POTEF OAF LCN2 DKK3 FABP3 MGAT1 S100A1 IFNAR2 TAFA2 PCDHGC5 PPIAL4D VAPA CAPG ANXA5 DSC2 CDH6 HGFAC GALNT7 GC CBLN3 TNR PTPRJ PLD4 TNFRSF12A TMEFF1 CNTNAP5 PARK7 PLTP PROCR IGFBP4 GALNT1 NME2 A4GALT HSPA5 C1R ATRN MANBA ROBO4 COL1A1 ECM2 SOD3 SEMA6C NTM NAXE CSF1 IGF2R OLFM1 SELENOP MANSC1 ASTN1 YWHAH HEPACAM C4B TCN2 METRN APOB SORCS3 TNXB TXNDC5 DNAJC3 EPHA4 FGA TMSB4Y HSPA8 TWSG1 USH2A LRRN1 GSTO1 GINM1 TFRC PLXDC2 SAA2 COL18A1 MXRA7 MASP1 KRT12 UBC CYRIB CEL TEX15 SLC38A10 PLXNB2 B4GALT1 UBQLN1 EXOC3L4 LYVE1 FAM174A CD14 MSLN GSTP1 IGLON5 ADAM11 PROS1 ADAMTS1 HPR FITM1 IL1RAP SLITRK1 QDPR SYT2 CBLN4 ASAH1 CTSH EXTL2 PGK1 MDH1 OR2AG2 NOTCH3 CA1 TAGLN DES B3GALNT1 SLC34A3 TIE1 MT1H SPOCK3 CDH11 EPHA7 IGFBP7 ADAMTSL2 ITGA7 TPD52 VASN CDH4 LAMA4 HLA-G RTN1 VTN GAS6 NAGLU PCYOX1 SCRG1 LYNX1 SERPINA7 PCDH7 CTSA TAC3 MSN CSTB CD200 APOC2 LDHA ITIH2 C1QB PHLDB3 NCMAP FXYD6 SERPINA6 KRT24 NID2 AXL XPNPEP1 SLIT1 DCD LGALS3BP SHBG NICOL1 DBI LUM C3 THBS4 CDH22 SQSTM1 SRGN COL1A2 ERAP1 SBSN PLXNB1 SIGLEC5 HEXA PAPLN NEU1 DPP6 CAMK2B CGREF1 CNTN4 PLGLB2 VWF SMPD1 ENDOD1 KRT6B OMD SEMA4D ACTBL2 LILRA2 CADM3 B4GAT1 DPP7 PPIAL4C PKM PPIAL4E LMAN1 LTA4H DRAXIN PCDHGC3 ITM2B RBP4 TGM4 UCHL1 DCC CSPG4 NID1 EFNA1 HPRT1 ADAM10 THBS2 XAB2 FKBP2 ATOX1 MFGE8 PRRT3 CTSZ COL6A3 CHRDL1 MRC1 FOLR3 LDHB SLC39A10 CBR1 SLC6A1 TGOLN2 CFL1 METTL18 ICAM2 MAPT CDH3 FCGR3B FGB CRABP1 GANAB C1orf56 HSPE1 IGLL5 EFNB1 ST8SIA5 COL3A1 DNASE2 CA4 GALNT18 ACTG1 MEGF8 APOL1 EMILIN2 LTBP1 SEMA3G NQO2 PGM1 BLVRB PCDH9 TXN ADA2 C1S CNTNAP4 APOC1 CFHR3 IGFBP6 CFP CPD MESD SPON1 CBR3 LSR C9 SCG2 MMP2 KLKB1 F10 GAPDH BLMH SHISA8 PRSS23 CLUH APOM BSG RNF13 GALNT13 TRHDE CD5L DOCK10 MFRP NPM1 ACTC1 CDH13 APOA1 CLSTN2 WDR11 WSCD1 IL18BP COTL1 CFH F13B NPDC1 SST PDIA6 PODXL2 TBCA CAMK2D HBD CELSR2 KIAA0319 IFNAR1 HTRA1 RNASE1 SIRPB1 TNFRSF21 WFDC1 LAIR2 C8B TKT MAN1B1 CYCS PTPRK NXPH4 ISLR2 SLC5A5 PDGFB B2M PCSK6 GMFG SYT1 ORM2 CACNA2D2 CENPF BMP6 MAN1A2 PALM TMEM132A RARRES2 PLXDC1 IGLL1 ACYP2 HYI GSN ABCB9 PRNP CFI CTSS EFNB3 FRMPD1 ADGRB3 SERPINB1 SLC3A2 ADCYAP1 PRRG1 PLXNB3 MDGA2 PLG AFM MDGA1 HBB TIMP2 CADM2 SF3A1 LAMB1 ALDH1A1 NAGA UBQLN4 SNED1 NPC2 UNC5B DGCR2 S1PR1 RIDA RAB1B ACTG2 CLASRP DEFA3 CLN5 ANGPTL2 ACHE CDH23 MXRA8 MAN1A1 EDN3 APOA4 CTSL C4BPB CNR1 CCN2 RGMB CALM1 SIRPA PLBD2 LDHAL6A FGFR3 RGMA SFRP4 STMN1 FGG PDGFRB SIAE ADAMTS4 PEPD PCSK1N FCN3 BCAM HPX COL12A1 C11orf87 CDH9 PTPRN2 CPN1 CHI3L1 S100B UBQLN2 WFDC2 SPINT2 XXYLT1 LAMC1 PLA2G15 TPM2 TMPRSS13 CA10 STK31 GPR37L1 LOC102723407 VSTM2B ARSA KITLG DMKN JAG1 GZMH MT1G TF CFHR2 FBLN2 CTSO SPINK1 CALY CHID1 NRCAM IGFBP5 ING2 JCHAIN SERPINA3 PREP FGFR2 ST8SIA3 CANX HSP90B1 KRT1 CNTFR SOD1 RAB35 ERP44 C16orf89 SHISA6 CNTN6 ACTA1 LOC102724971 HRG PRRT2 FCGR2C COL15A1 B3GNT2 A2M AKR1A1 SRPX GRIA2 COL5A1 PRG4 SNCA PTPRG B4GALNT1 NCAN HS6ST2 VCAN LRG1 GSR CRISPLD1 CFB SERPINF1 ZNF648 CSPG5 PAMR1 NEFL SERPINA10 B4GALT5 CLEC11A CACNA2D3 HDHD2 CDKL1 SERPINE2 B3GNT9 AZGP1 CADM1 C2 HAPLN4 AEBP1 OMG FRZB NRP2 DAG1 GALNT10 SULF2 SUSD5 GPC1 YWHAG CD9 KIAA0319L NGFR UBE2V1 FOLR2 IGFBP2 PAM AMY2B ROBO1 SH3BGRL SHISA4 VGF DDR1 TYRO3 YWHAE NPPC VAT1L SELL CALR CLIC1 C8G NEGR1 ASPH EPHA5 NRP1 SEMA3B PVALB MIA POFUT4 ISLR FETUB CHGA DMXL2 LAMA2 LGMN HAVCR2 PGRMC2 NEO1 STMN4 PRDX2 TMSB4X WFIKKN2 QSOX2 CCDC126 GAA RTN4RL1 SELENBP1 KRT9 GLG1 PIK3IP1 NCSTN PCDH1 GM2A SEZ6L A1BG GRIA4 SYT7 ATF6B CD109 IGF2 TMEM25 CCK GFRA3 PLOD3 KRT14 DLK2 TALDO1 METRNL SPRING1 CTBS PLD5 ITGBL1 COMP DDB1 MPZ CDH10 DLST FAIM2 SEMA6B HLA-DRA CDH8 WFIKKN1 CANT1 ENO1 SNCG MCAM THBS1 ZP2 PRDX6 LY6H CNTN1 PGAM4 TUBA1B MAG GLRX PCSK5 SHISA5 STMN2 CTHRC1 HS6ST3 TTLL6 TAGLN3 WDR1 ART3 ANGPTL7 TK2 NUCB2 PGLS SPON2 CDH15 EPHB2 ARMH4 WBP2 SCN4B SPINK6 NRGN SAA4 ELN HEG1 SPOCK2 RNASET2 THY1 FSCN1 OR2AG1 SGCE ENPP2 PPIAL4A PGRMC1 SERPINA4 PLEKHB1 PON3 SMPDL3A OLFM2 COLEC12 HABP2 LRP1 CTSC FAP KRT2 AGA ADGRB2 SEMA4B EFNB2 CETP NCAM1 COL4A1 UACA GPC4 TMSB10 FAH APOE FBN1 NLGN1 CD81 PLS1 PTPRN F9 GNRH1 C4A EXT1 FBLN1 SORL1 SLPI NELL1 CADM4 CEMIP CYTL1 CD163 NSF LCP1 POMGNT1 ATP6AP2 COL6A2 AP2B1 CBLN2 LGALS1 CLSTN1 ITIH3 CD44 ITM2C MELTF CLUL1 GLOD4 NCAM2 EPDR1 FCGBP DSC3 NUTF2 CPM MIA3 GOLIM4 APOH CCER2 SLITRK4 ALDOB SDF4 TMEM59L SUN3 NSG1 CRB2 UBE2L3 MT1E FAM20C SPP1 MOG LRRTM2 POTEE SPINT1 STC2 GSS LYZ ACACA PTPRF LTBP2 HBZ APLP1 MT1X GGH ST6GAL2 ADIRF LBP EXT2 ECRG4 SCG3 GOT2 LRP8 NECTIN1 EFEMP2 APOF STAB1 HBA1 GLDN TMCC1 FAM3C ANPEP BMP1 PCDH17 GPR37 GALNT15 MDK OPCML CST6 DCN GALNS MDN1 QPCT HS6ST1 ACAN EPHA10 PCDH10 NBL1 GDF11 IGSF1 PCSK2 CSF2RA GPLD1 CHAD CXCL16 YWHAB LGALS3 LIPA C1RL SCN3B PITHD1 GAPDHS KLK7 PPP5C FOLR1 EFCAB14 PLXNA2 ALCAM C6 MAN2B1 HYOU1 CHGB MGAT5 MAN2A1 SPARCL1 PCSK1 MT3 CRTAC1 ITIH4 UBA52 CXCL12 GOLM1 KLK6 MGAT2 APOA2 ADGRL1 ADGRB1 HSPG2 PPIB IL1RAPL1 GFRA2 CD248 ADAM23 PPIA TTR SOD2 SERPING1 SERPINF2 CFHR1 ANG CHRD RBP3 SEMA6D NME1 CPXM2 FAT2 SERPINC1 GOLM2 GPX3 DDT INPP5D COL21A1 TMEM132C COL28A1 MMRN2 VCAM1 PROZ CP SEMA3F UNC5C SORCS1 KIT CLEC3B CUTA NUCB1 RTN4RL2 LAMP1 TPI1 BST1 C7 ABI3BP ITIH1 GALNT6 DIPK1C CTSF MATN2 MRC2 ADGRL3 CRYM GALNT17 NPTXR PTPRS UBB KRT18 NRXN1 PPIAL4G ADAM9 PSAP MAN2B2 KRT16 RNASE2 PBXIP1 SMOC1 SCGB1A1 EGFR CST3 VWC2 GPI C1QTNF4 PCDH8 PGK2 MANEAL FUCA2 CA11 DLD F13A1 PI16 PRKAR1A TXNDC17 MT1A PFN1 FABP5 GOT1 ADAMTS2 ROBO2 LAIR1 BASP1 MT2A FSTL3 TNNC2 PRKCSH SH3BGRL3 TNC GDI2 DDAH1 VSIG4 YIPF3 IL6ST GALNT16 FSTL5 F11 PIANP TPM1 TIMP1 MERTK CCL14 SEMA7A NELL2 MT1F LMAN2 ICAM1 GAP43 CACNA2D1 SCG5 PTGDS POSTN SKP1 TMEM132E FCGR3A COL14A1 CPB2 CXADR FAM234B SEMA3A TMEM132D COCH JAM3 MAN2A2 FRRS1L RAD23B UNC5D CRISP3 VAPB ENPP5 MYDGF F5 TFPI EFNA3 SSC5D ALDOC PRDX1 GBA1 TMED7 KRT5 SCUBE1 VMO1 OGN COL6A1 PSAT1 CARTPT RMDN3 MAN1C1 PVR CD93 PROC GNPTG IGFALS NLGN2 MFAP4 COL4A2 ICAM5 FSTL1 LDHC SIRPG EMILIN1 PLGLB1 PZP NPTX2 AGRN DEFA1 CALB1 APLP2 FTH1 CFD PRSS1 C1QTNF3 PEBP1 FN1 RNASE6 PIGR FBLN7 GASK1B NFASC APOC3 CHST10 LRRC4 CBLN1 MIF PON1 OLFML2A CPQ ADAM15 LCAT C5 PRELP NXPH1 CPAMD8 GNS FLNA PENK KNG1 C1QA NDRG4 EFEMP1 NDRG2 ENPP6 JAM2 FSTL4 PCOLCE FKBP1A ERBB4 EPHB6 GDA KDM2A P4HB CLIC4 SEZ6 PRCP SERPIND1 GPR158 GRN SHH CD99L2 CNTNAP2 CHIT1 ATP6AP1 C4BPA ECM1 TIMP4 SAA1 RPS27A BCAN MARCKS MEGF9 MINPP1 ULBP2 ADAM22 KRT10 FGL2 CNTN3 NEDD8 NTRK3 CHST15 F2 GLO1 CNTN2 KRT222 ITIH5 NPTX1 RCN2 MST1 PCDHAC2 OXT LTBP4 OLFML3 HSPA13 VIM LFNG CD99 SELENOM CDH5 IMPA1 BCHE
